Paper: PMC8610143
Gene lists read by software from the paper's tables and supplementary files (Rummagene). Names were converted to human gene symbols, whatever the organism studied; row order is not kept.

Column: aging-13-203671-s004.xlsx-Supplementary_Table_6-Supplementary_Table_6_The_list_of_curated_immune-related_genes
Caption: ICI treatments. The detailed clinical characteristics of the two ICI cohorts were illustrated in **Supplementary Table 4**
Genes (1375): NRP1, HDGFL3, HLA-DRA, CRLF2, S100B, HLA-DPB1, TMPRSS6, IFNA7, ANGPTL2, KIR3DL3, BPIFA2, GPR32, PSME1, HLA-DQA2, TLR2, CELA1, CGB5, S100A7, HNF4G, GDF5, CTSB, CHGB, ADIPOR2, BMP3, IL1A, DEFB134, NDRG1, TNFSF9, DEFB103A, BPIFA3, PDGFRL, INSL6, KIR2DL4, RAET1G, CCR3, SSTR2, NR4A2, CD4, OPRL1, GHRHR, NPPA, FGF21, RFX5, PLXNA4, LRP1, TNFSF14, STC1, MALT1, TNFSF12, PTK2, PGC, CBLC, CYSLTR1, S100P, OXTR, FAM3D, EGF, RSAD2, COLEC10, TFRC, FLT1, FGF1, RIGI, MCHR1, STAT3, TAPBP, IL20RB, IL25, TNFRSF10D, TNFRSF21, HLA-DPA1, HFE, DCD, FABP7, LCK, MIF, TIE1, BPIFB3, FGF17, GRB2, TNFSF4, DDX17, LCN2, ACVR2A, EREG, JAG1, LYZ, THRB, APOBEC3G, DUOX1, ITK, IL22, IL17C, INSL3, GZMB, TANK, DEFB124, APOBEC3H, RARB, GAST, SSTR5, CCR10, TMSB15B, AMELX, ADRB2, BPIFB4, AVPR1A, CLDN4, FABP12, CCL3L1, REG3G, MDK, DUOX2, LRSAM1, SEMG1, PSMD11, IL33R, GALP, TNFRSF17, BPIFB6, PPP3CA, TSHB, SEMA3B, TAC1, EPPIN, MAP3K14, JAK2, NR2F2, DEFB135, RAET1E, SCTR, PLXNB1, AIMP1, PAK6, CMTM2, FGF14, KNG1, TNFRSF10C, OXT, PRTN3, NOD2, VEGFC, GCG, CCN2, RABEP2, IFNW1, AMHR2, IL3RA, IRF7, RAET1L, TGFB3, SECTM1, SEMA4B, ILK, OSM, MMP9, PLXNA1, HTR3C, PPBP, TMSB4Y, CLEC11A, DES, IL20RA, IFNA6, BMP8A, HCST, RNASE3, DEFB123, FGR, DEFB108B, DEFB116, PSMD14, CALCA, LIMS1, IL23R, CBLB, AKT1, PI3, GHRH, NRG1, VAV3, ADRB1, CXCR6, SHC4, JAK1, PSMD2, PSMD10, C3, PTK2B, IL31, RBP1, EED, PENK, FABP3, CSRP1, RELA, HLA-G, FAM3B, GNLY, MAP3K8, TGFBR1, FLT3, GFAP, SLIT2, IL2RA, SEMA4F, NLRX1, TUBB3, DEFA1B, CX3CR1, IREB2, PLXNA3, RORC, ANGPTL4, ICAM1, KLRC2, ISG15, HSP90AA1, PTGS2, HTN3, NEDD4, PMP2, TXK, NOS2, RELB, CCR6, PPIA, HLA-C, PTPN6, PTN, ACVRL1, LCP2, UCN, CD247, ECD, CRLF3, CMTM1, LMBR1, BCL3, IL2, TAP2, FGF7, IL18, DEFB107A, UTS2B, RBP7, IL13, FGA, PLXND1, LTBP2, FGF23, CDH1, NR4A3, SDC2, UCN2, TNFRSF11B, SEMA4C, IFNB1, RBP2, SLPI, RLN1, ACO1, SFTPA2, CYSLTR2, IRF5, KLKB1, MARCO, IFNA21, ADIPOQ, ITGAL, KRAS, EDNRA, INHBC, IL21R, CCL4L2, OSTN, PRKCB, IFIH1, PROK2, ERAP1, ADIPOR1, PTGER3, APOH, CRHR2, TEC, S100A11, LOC102724971, SKIC2, UBXN1, TAFA4, S100A7A, BPI, FCGR3B, S100A2, CXCL8, JAG2, RAC1, NCR3, NFATC4, VTN, IFNA13, IL36G, SEMA3C, PGRMC2, STING1, IDO1, CMTM5, DKK1, ORM2, TAP1, CD86, TOR2A, PAK1, SEMA3G, PTGDS, NTS, CSH2, AMBN, EDNRB, STAB2, SEMA5B, TFR2, MAP2K2, CR2, DMBT1, CXCR5, CD8A, CDK4, IFNA1, SOS2, PIK3CB, PGLYRP1, XCL2, IL15RA, RXRG, CCL2, CD244, BRAF, TNFRSF4, HSPA1A, BMP8B, INS, NR1H4, S100A3, AGTR1, FOS, NR5A2, CD1C, SERPINA3, OGFR, PSMD5, HRAS, GDF3, IRF1, PTPRC, GRN, ESM1, GMFB, S100G, CRIPTO3, S100A13, CCL7, RHOA, IGH, PYY, IL9, PRF1, SEMA4A, CALCRL, CCR8, GCGR, TNFRSF10B, KLRC1, SCGB3A1, OASL, DEFA3, BMP7, IL17RA, IFNA16, CLCF1, LCN10, PTGDR2, IL37, GDF6, TYK2, GDF1, PSMD4, BRD8, SLC10A2, NRAS, NR6A1, ESR2, AEN, MASP1, TG, SLC11A1, WNT5A, DEFB103B, BPIFB2, FSHR, RORB, CXCR3, TNFRSF13C, CD14, GNRH2, ISG20L2, CCL3L3, PLSCR1, KIR2DL5A, IFNK, CSF3R, PTHLH, DEFB105B, CXCL17, ADM2, NCR1, GPHA2, CX3CL1, SOD1, IFNG, AZU1, MAVS, ADRM1, KLRC4, SLIT1, CCR1, GNRHR, CDNF, FSHB, CAMP, DEFB130B, SFTPA1, PGR, TSHR, IL5, MX2, NDP, CALCB, GIP, SEMA3F, FGFR4, PTX3, RASGRP3, CCR4, HSPA6, LCNL1, SCT, TGFB1, NRG4, BPIFB1, IFNAR1, DEFB106B, OGN, LYN, FIGNL2, MET, SH3BP2, HTR1A, PDYN, UMODL1, TMSB15A, ZC3HAV1L, PML, PSMC4, RNASEL, PTGER1, FGF3, PRKCA, CCL4L1, PSMD1, GALR2, LBP, TBK1, TNFSF13B, R3HDML, NFKBIE, TAPBPL, INSL5, FPR1, LHCGR, CRABP1, ENDOU, SEMA4G, PGF, CCL26, ARG2, AGER, NR1I2, AVPR1B, MTNR1A, AQP9, KLRD1, CTSS, MLN, ANOS1, NR0B2, DCK, TNFRSF1B, ACKR4, SEMA7A, CD74, CD3D, TCHHL1, BST2, GDNF, HCK, PPARG, GNRH1, HAMP, FGF18, SPP1, ANGPT1, IL31RA, LCN6, GAL, CYLD, ACKR1, HRG, TNFSF18, LTF, PCSK2, CD209, ULBP1, PPY, IL1RN, PDGFC, TLR4, FGF11, IKBKE, VAV2, FGFR3, MPL, PMCH, RORA, MPO, LHB, VCAM1, TNFRSF25, DLL4, PRDX2, DEFB119, ANGPT4, SPAG11B, CCL18, ERAP2, MYDGF, EDN1, SLC22A17, EGFR, S100Z, LEAP2, SDC4, TKFC, IL17B, IL5RA, CXCL3, DEFB131B, FGF20, IL36A, CCL14, ACVR2B, IL17D, PRKCG, HTR3E, ACTA1, FGFRL1, DEFB110, SEMA6A, JUN, LMBR1L, CSF2RB, CCL21, KIR2DS3, PIK3R5, PROC, CRP, MBL2, MC4R, CCL5, CCK, PTH, CCL17, IL26, AGTR2, FYN, ADAR, CGA, APOBEC3F, C5AR1, DEFB127, SEMA4D, LGR5, PLTP, PIK3R1, ELANE, NOX1, PDIA3, PSMD6, F2R, CD1B, CARD11, PIK3R3, CCL20, CD81, PPP3R2, FGF12, CSHL1, HLA-DMB, RXFP2, CGB3, PSMD8, NPPB, SRC, INHBE, KIR2DL2, EDN2, CD19, CCL13, ROBO2, ACVR1B, IRF9, CXCR2, S100A8, NPFF, NPR1, PAK5, DEFA5, APOM, IL22RA1, LANCL1, HLA-DRB1, LEFTY2, PTH1R, PAK4, TGFB2, IFNAR2, HTN1, CXCL13, IL7R, WFIKKN1, CXCL12, BTK, MLNR, ENG, MC3R, UCN3, AMH, CASP3, CCL22, PDCD1, IL10, ELAVL1, CXCL9, RBP4, BMP5, RLN3, OLR1, IL13RA2, CALR, CD22, XCR1, CTSL, CRLF1, RETN, CHP1, RAF1, SLC40A1, TINAGL1, ZYX, ANGPTL5, PNOC, HLA-DMA, CD72, LPA, CBL, BCL10, SAA2, GH2, BMPR1A, RAC3, F2RL1, INSR, NR4A1, IL17RE, SST, FGF13, CD79A, PGLYRP2, DEFB112, APOBEC3C, CMTM3, NFKBIZ, IL32, ARTN, GPR33, SSTR1, IL6, PSMC6, LCN12, PSMC2, MAPK1, VAV1, PDIA2, ZC3HAV1, CNTFR, CTF1, CDC42, AGRP, MAPK3, CSF1, BPHL, GUCA2A, AVPR2, TAFA3, IFNGR2, LTB4R2, DEFA1, PTAFR, IL10RA, CALCR, LGMN, IL16, GKN1, FGF5, NOX3, NR3C1, NFATC2, ADM, APLNR, LTA, TGFBR2, CNTF, CREB1, RETNLB, ORM1, TNFRSF14, THBS1, IL7, AKT2, EPGN, PLCG1, HDAC1, IFNA17, CCL24, PLAU, NCOR2, CXCR4, DEFA4, ITGAV, BLNK, IL3, TGFBR3, CCL3, HLA-DRB5, IL9R, CCL1, IL27, PDGFD, IL1RAP, GPER1, CORT, TNFSF15, INPP5D, CD3G, IGF2, GHR, CCL27, PLXNC1, LTBR, XCL1, HSPA8, GSK3B, IL18RAP, IFI30, POMC, KLRC3, HSPA1L, TGFA, SLC29A3, TNF, IKBKG, RFXANK, CHIT1, HLA-B, MC2R, IL11RA, DHX58, VEGFA, TAFA1, PSME2, BMP15, A2M, AREG, DEFA6, NFKBIB, KLRK1, PPP3CC, CXCL5, PPP4C, ANGPTL7, IFNE, BIRC5, GDF15, DEFB126, MCHR2, OBP2A, PTPN11, CD40LG, SEMG2, CRIM1, MUC4, VGF, GDF10, CXCL10, ICAM2, TNFSF8, NMBR, SHC3, NR2C2, PDGFRA, CGB2, VIM, FGF8, IL1R1, GRK2, NR2E1, IAPP, CHUK, ELN, MSTN, NTF4, IGF2R, PI15, IL11, IFNL3, PTGDR, FGF10, MICA, IL34, SEMA3A, SH2D1A, SPAG11A, PLXNB2, CSPG5, RXFP3, CCL16, PSMC1, CCL15, STC2, FASLG, IFNA4, OAS1, S100A12, CGB7, MIA, PDGFB, LALBA, DEFB128, DEFB136, VIPR1, THPO, TNFRSF9, GIPR, FPR2, MR1, CCL8, CD70, LECT2, HLA-A, PGLYRP4, FCGR2B, VEGFD, TEK, TYROBP, CXCL6, NR1H3, PTH2, BPIFC, IL33, S100A6, FGF4, CSF2, TNC, AHNAK, HTR3A, SDC3, GDF2, IL17F, ULBP2, MX1, MICB, CSH1, IRF3, EIF2AK2, TNFRSF12A, SYTL1, UTS2, CMKLR1, SERPIND1, ANGPTL3, GPHB5, CRABP2, IL20, CGB1, COLEC12, ESR1, MASP2, SEMA5A, ARAF, NENF, FGF16, BECN1, NFATC3, CCL4, TNFAIP3, ADCYAP1R1, TK2, RFXAP, IFNA5, DEFB1, BTC, CSF3, MAP2K1, IGL, DEFB4A, TLR7, CSK, RXFP1, PPARD, OPRD1, S100A16, FABP9, ANGPTL6, NPPC, GPR17, OSGIN1, AR, PRKCQ, ITGB2, PSMC5, VEGFB, IL10RB, NFYA, NFKB1, PPP3R1, FCN2, IL12B, PSME3, CMTM7, PRLH, AGT, DEFB130A, TRPC4AP, TLR8, PIK3CA, DEFB105A, DEFB129, TRHR, SEMA6D, GPI, NR2F6, LCN9, CCL25, IL36B, NFAT5, CCN3, MMP12, NCK2, TNFRSF8, GHSR, CD1E, GRP, CCR5, NFYC, JUND, HSP90AB1, C3AR1, SEMA6B, ARRB1, PPARA, SBDS, QRFP, TNFRSF18, TPT1, KDR, TAFA2, HLA-DQB1, C5, LTB, KL, HSPA4, PLCG2, FLT4, IL21, TRIM5, PSMD7, OPRK1, TRH, CST4, KIR3DL1, SORT1, CMTM4, HSPA1B, MAPK8, KIR2DS4, CACYBP, CXCL11, MSR1, PLXNA2, TACR1, KIR2DL3, LCN1, ANXA6, CRH, PSMD3, FGF9, FABP6, IL1R2, TYMP, FABP5, LAT, DEFB131A, NFKBIA, CD320, NR2F1, NMB, LIF, SEMA3E, NTF3, IL18R1, LTB4R, HLA-DOA, PIK3R2, APOD, SAA1, GH1, IL38, SDC1, GLP1R, OPRM1, IL12RB2, CD3E, BPIFA1, NR1H2, FABP2, SHC1, BMP6, PDK1, GRAP2, FURIN, IFITM1, NEO1, RARA, SHC2, C8G, KIR2DS5, CCL19, SYK, LEPR, NFATC1, VDR, HLA-DRB4, KITLG, EDN3, CCRL2, SCG2, S1PR1, HMGB1, HLA-F, STAT1, ACKR2, IFNA14, CD79B, INHA, TLR1, REG1A, DEFB132, DAXX, TMSB10, CCR7, SOS1, HTR3D, GDF9, ACKR3, RAC2, PIK3CD, GNAI1, CD28, HMOX1, EPOR, FGF6, CER1, NRG2, NR0B1, HTR3B, AP3B1, LGR6, BACH2, TNFSF11, RARG, PGLYRP3, ACTG1, DEFB104B, LTBP3, AZGP1, TNFRSF11A, CGB8, IFNGR1, FAM3C, CSF1R, NR1I3, S100A9, FCER1G, HGF, DEFB106A, SEMA6C, EBI3, RXRA, DEFB113, OBP2B, LGR4, IL4R, CXCL14, NR1D1, PTGER4, NR5A1, CAT, IFNA10, NAMPT, IFNLR1, KIR2DS1, DEFB104A, FAS, LIFR, CMTM8, PPP3CB, TNFRSF6B, IL22RA2, RNASE2, GBP2, DEFB114, FLT3LG, ISG20, TCF7L2, GREM1, PSMB8, DEFB125, IL15, LCN15, TNFSF10, ESRRG, NFYB, IFNL2, CTSG, TSLP, TNFRSF13B, IFNA8, RXRB, ADA2, IL19, MUC5AC, PRLR, FGFR1, PF4V1, IL2RB, CCL11, TAFA5, IL24, CD1D, IL36R, CXCL2, IL23A, FCGRT, TNFRSF10A, HSPA2, MANF, GALR3, ROBO1, KIR2DL1, APOBEC3A, NRG3, HLA-DQA1, LACRT, CRIPTO, NR1D2, ALB, IFNL1, KCNH2, TNFRSF19, RLN2, NOX4, SEPTIN7, CTSE, PDGFRB, DEFB121, S100A1, NGFR, BID, CRHR1, CANX, APLN, CMTM6, BMPR2, PLAUR, LTBP1, TRIM27, CCL23, INHBB, HJV, HNF4A, NOS1, PLA2G2A, NRTN, IL2RG, GLP2R, IL17RC, BMP10, DEFB107B, SOCS3, PRL, LEFTY1, ROBO3, TRIM22, IL36RN, PRLHR, PROK1, ICOS, CKLF, INS-IGF2, S1PR2, INHBA, LOC102723407, HLA-E, NPR3, ULBP3, KIR3DL2, IL17RD, MC1R, B2M, PRDX1, BMPR1B, NCR2, SP1, S100A10, IFNA2, AKT3, CXCR1, NR2E3, CHP2, ESRRA, PF4, PTGFR, RNASE7, BDNF, HSPA5, CXCL1, SFTPD, PDGFA, PLXNB3, BMP1, PAEP, RASGRP1, LTBP4, THRA, NRP2, ECPAS, IL17A, NPY, CMA1, LCN8, FGF19, IGK, ACVR1C, BMP4, CIITA, PROCR, CYBB, HDGF, LILRB3, WFDC2, AVP, SLURP1, UBR1, GMFG, PIK3CG, PCSK1, NOX5, DEFB4B, PLAAT4, PSMD13, S100A14, CLEC4M, IL6R, PTH2R, RABEP1, EPO, FGFR2, SOCS1, TLR3, TXLNA, IL6ST, CD1A, NOD1, NUDT6, GDF7, ESRRB, C5AR2, IL1B, DEFB115, IKBKB, PAK3, SEMA3D, PSMC3, FGF2, FABP4, UNC93B1, CTLA4, IL27RA, TPM2, VIP, RBP5, MTNR1B, BMP2, CHGA, TRAF3, TNFRSF1A, TMSB4X, TNFSF13, ANGPTL1, NODAL, DEFB118, CD48, CSF2RA, FCGR3A, LEP, HLA-DOB, MAPT, CD8B, ZAP70, PAK2, GREM2, PSPN, FGF22, OSMR, SH2D1B, CCR9, CCL28, HLA-DRB3, CCN1, GDF11, MAPK14, VIPR2, IGF1, IL17RB, ABCC4, NR3C2, SPINK5, IL13RA1, CD40, NR2C1, CXCL16, CETP, NCK1, PTGER2, IL12RB1, GHRL, IL4, S100A5, NGF, IL12A, SEM1, IGF1R, HBEGF, PDF, INSL4

Column: aging-13-203671-s004.xlsx-Supplementary_Table_7-Unnamed_1
Caption: ICI treatments. The detailed clinical characteristics of the two ICI cohorts were illustrated in **Supplementary Table 4**
Genes (30): AKR7A3, BST2, C1QC, BTN2A2, ATP6V1A, APOBEC3H, ADORA3, ADAM23, AKT3, CBX6, ANLN, ATP5PO, AKNA, B3GAT1, ABTB1, AICDA, BMI1, ACSL4, BATF, ADAM8, ACP5, BANK1, SMCO4, CCL24, ADRM1, CCL19, AIF1, ASB2, ADAM19, ACTR3

Column: aging-13-203671-s004.xlsx-Supplementary_Table_7-Unnamed_2
Caption: ICI treatments. The detailed clinical characteristics of the two ICI cohorts were illustrated in **Supplementary Table 4**
Genes (30): CFD, CLTB, AMPD2, BRIP1, ATP2B4, C1orf54, CD34, CCNA2, C1QB, DYNLL1, CBX1, BTLA, B4GALNT4, CALD1, ANXA5, ADAMTS3, BTN3A2, CCDC88A, AHNAK, CD22, CASP3, CD101, CCL1, BCL6, CCR5, AHSA1, ARHGAP25, ARHGAP10, DAB2, AXL

Column: aging-13-203671-s004.xlsx-Supplementary_Table_7-Unnamed_3
Caption: ICI treatments. The detailed clinical characteristics of the two ICI cohorts were illustrated in **Supplementary Table 4**
Genes (29): IL10RA, CCL13, BUB1B, CNOT10, BCL2L11, ADCYAP1, ATP10D, CCL21, CCR7, CDKN3, CCR2, ARPC2, C1GALT1C1, AIM2, CREB3, CD72, CCL14, GNLY, DNAJC15, CDH2, CD151, C2CD4A, DDX17, CHST11, CAMP, ARG1, CARD8, CCL11, CYBB

Column: aging-13-203671-s004.xlsx-Supplementary_Table_7-Unnamed_4
Caption: ICI treatments. The detailed clinical characteristics of the two ICI cohorts were illustrated in **Supplementary Table 4**
Genes (30): CD48, GLS2, CRTAM, HIGD1A, CCT5, CCL26, C2CD4B, KNL1, KLRB1, CSRP2, BIRC3, CCL17, KIR2DL1, CD300A, CCL3L1, CSF1, ARHGAP15, HDGFL2, BIN2, COL4A1, ATP6V1B2, CD200, ENSA, COPB2, ETS1, CCL18, CD180, CLCN5, CTLA4, EGR1

Column: aging-13-203671-s004.xlsx-Supplementary_Table_7-Unnamed_5
Caption: ICI treatments. The detailed clinical characteristics of the two ICI cohorts were illustrated in **Supplementary Table 4**
Genes (31): NIBAN3, DAPK1, C3AR1, ENPP1, IDH3A, CYLD, ATP8B4, KIR2DL3, CD209, CD163, C1orf162, CCL3L3, FOXP3, CD80, KRT86, CCNB1, CD83, FOXN3, CD52, DARS1, CD2, CYTH1, CCT6B, EPX, DPYD, FPR1, CA2, GPRC5C, CCL22, LAT2, BASP1

Column: aging-13-203671-s004.xlsx-Supplementary_Table_7-Unnamed_6
Caption: ICI treatments. The detailed clinical characteristics of the two ICI cohorts were illustrated in **Supplementary Table 4**
Genes (31): CAPS, GRIN1, CD53, FCER1A, CD300LF, CD27, CD33, FBXO16, CCL3, CD300LB, FCRL1, EXOSC9, IL3RA, FNDC3B, LILRA2, GADD45B, KIR3DL1, CHN1, DRC2, CD84, CETN3, MCEMP1, CD300E, MLST8, FPR2, CCNB2, FASLG, CCL4, DPEP2, PRCP, DLC1

Column: aging-13-203671-s004.xlsx-Supplementary_Table_7-Unnamed_7
Caption: ICI treatments. The detailed clinical characteristics of the two ICI cohorts were illustrated in **Supplementary Table 4**
Genes (31): CCNE2, MAGED1, KIT, CD244, SELL, F2R, SSB, CD86, FCRL2, CD6, FCRL4, KIR3DL2, C5AR2, GEM, CSE1L, HFE, CEACAM3, CDK5R1, ADA2, DNAJC12, EPHA4, CNR1, DAZAP2, GRB2, MYL6B, CCL5, CD37, GRP, HLA-E, CASQ1, EZH2

Column: aging-13-203671-s004.xlsx-Supplementary_Table_7-Unnamed_8
Caption: ICI treatments. The detailed clinical characteristics of the two ICI cohorts were illustrated in **Supplementary Table 4**
Genes (31): SLAMF6, MAEA, KLRC1, MYC, CLEC10A, ITGAM, TPMT, EIF4A1, FGF2, CEP55, HIVEP1, CD68, CCL7, CLEC1A, EIF2S1, CD55, FYN, FCRL3, F8, TAX1BP3, IL1RN, KLRG1, NUCB2, DUSP6, CHRM3, CD38, CLC, IL33R, CNR2, GDE1, KIR2DS4

Column: aging-13-203671-s004.xlsx-Supplementary_Table_7-Unnamed_9
Caption: ICI treatments. The detailed clinical characteristics of the two ICI cohorts were illustrated in **Supplementary Table 4**
Genes (29): GPR18, OFD1, HIVEP2, CPM, CD7, CLEC4C, MICB, CKAP2L, IFT74, GAL, LILRB5, RUNX2, CMA1, CFLAR, CLEC4A, SLAMF7, GABARAPL1, DOC2B, IL6R, INPP5F, PROK2, FCRL5, GATA3, CLEC17A, EIF4G2, IL9R, KLHL21, CCR1, ITGAX

Column: aging-13-203671-s004.xlsx-Supplementary_Table_7-Unnamed_10
Caption: ICI treatments. The detailed clinical characteristics of the two ICI cohorts were illustrated in **Supplementary Table 4**
Genes (28): KLF5, SORL1, GNAI1, CPA3, SEC14L1, IPCEF1, MADCAM1, KRT80, LPL, CD96, IL4R, PDCD1, GPR183, CCR3, DLGAP5, CMKLR1, FCRLA, GEMIN6, LST1, MBP, EMP3, F12, CSF1R, NCR1, OGT, CSF3R, CLEC5A, CLEC9A

Column: aging-13-203671-s004.xlsx-Supplementary_Table_7-Unnamed_11
Caption: ICI treatments. The detailed clinical characteristics of the two ICI cohorts were illustrated in **Supplementary Table 4**
Genes (25): DAPP1, GPT2, KLRK1, MPL, FCER1G, HDAC9, NFATC2IP, CTSG, SOX5, CCR4, ENG, NDUFB9, LPXN, HTR2B, PDIA4, PRNP, MSRB1, MAPK4, FCN1, CLIC2, KLF10, FURIN, CD14, MYH10, DTL

Column: aging-13-203671-s004.xlsx-Supplementary_Table_7-Unnamed_12
Caption: ICI treatments. The detailed clinical characteristics of the two ICI cohorts were illustrated in **Supplementary Table 4**
Genes (27): SERTAD2, MAL, WHRN, STAT5A, FTL, TNFRSF11A, SLC25A37, PCLAF, E2F8, CSF2RA, EBI3, NUP205, FUT4, LAMP3, CCR8, FCAR, MMD, FCMR, FCGR2A, MSC, HLA-DOB, NOTCH3, PHRF1, RNASE2, GPR25, DUSP14, NCF2

Column: aging-13-203671-s004.xlsx-Supplementary_Table_7-Unnamed_13
Caption: ICI treatments. The detailed clinical characteristics of the two ICI cohorts were illustrated in **Supplementary Table 4**
Genes (26): DRAM1, CD1A, CD163L1, PIK3CG, IGF1, SHCBP1, RCSD1, PLAU, GABARAP, EGR3, GPR84, RNASE3, HLA-DQA1, MALT1, PYHIN1, TNFSF14, IL17A, CYRIA, FCGR2B, NRP2, STAT5B, SIRPA, PORCN, RIPOR2, ECT2, MND1

Column: aging-13-203671-s004.xlsx-Supplementary_Table_7-Unnamed_14
Caption: ICI treatments. The detailed clinical characteristics of the two ICI cohorts were illustrated in **Supplementary Table 4**
Genes (25): NXN, SPCS3, TLR9, FCGR3B, EFNA5, PQBP1, FCGR1A, TREML4, CD1B, IL17C, PILRA, PLCB2, RYR1, ADGRE1, HIF1A, HVCN1, OSBPL1A, IL34, S100A4, XRCC6, GIMAP4, MPZL1, HAVCR2, ESCO2, RCAN2

Column: aging-13-203671-s004.xlsx-Supplementary_Table_7-Unnamed_15
Caption: ICI treatments. The detailed clinical characteristics of the two ICI cohorts were illustrated in **Supplementary Table 4**
Genes (24): SELE, RGS1, FST, RAB38, LITAF, CR2, FCGR2C, MRPS16, FN1, RUBCN, TMED2, PLCG2, FGF7, PSMC4, L1CAM, MAP4K1, PDE4B, EXO1, IL17F, SIGLEC8, CD1C, OPTN, VNN2, ICAM1

Column: aging-13-203671-s004.xlsx-Supplementary_Table_7-Unnamed_16
Caption: ICI treatments. The detailed clinical characteristics of the two ICI cohorts were illustrated in **Supplementary Table 4**
Genes (23): SLAMF1, LILRA1, IL17RC, NCOA4, CD1D, TMX1, ICAM3, SIGLEC7, HDC, EXOC6, PLCL2, PCNA, SELP, FGL2, PAX5, XPO6, TEX264, RDX, FCER2, PHLDA1, FCGR3A, FSTL1, NCF1

Column: aging-13-203671-s004.xlsx-Supplementary_Table_7-Unnamed_17
Caption: ICI treatments. The detailed clinical characteristics of the two ICI cohorts were illustrated in **Supplementary Table 4**
Genes (21): PLA2G4A, UPP1, HCAR3, FPR3, SLFN11, RRAGD, IL17RE, CD274, FBXO5, TNFRSF17, IGSF6, SIGLEC9, CD1E, PTRH2, FCRL6, HEY1, OLR1, UGCG, LILRA5, SFRP1, PNRC1

Column: aging-13-203671-s004.xlsx-Supplementary_Table_7-Unnamed_18
Caption: ICI treatments. The detailed clinical characteristics of the two ICI cohorts were illustrated in **Supplementary Table 4**
Genes (20): ZDHHC17, RFC5, P2RY10, GPX3, FIGNL1, IL12A, TRAF3IP3, SMAD4, FGR, RAB27B, PECAM1, TACSTD2, RAB1A, ZEB2, IL23A, SIT1, LRP1, KRT1, GM2A, CD247

Column: aging-13-203671-s004.xlsx-Supplementary_Table_7-Unnamed_19
Caption: ICI treatments. The detailed clinical characteristics of the two ICI cohorts were illustrated in **Supplementary Table 4**
Genes (17): SPOCK2, PNOC, TGM2, MS4A7, ILDR1, CR1, LXN, ADGRG5, CD28, RHOA, HELLS, TIGIT, IL7R, SPC25, HLA-DQA2, GPNMB, RBMS3

Column: aging-13-203671-s004.xlsx-Supplementary_Table_7-Unnamed_20
Caption: ICI treatments. The detailed clinical characteristics of the two ICI cohorts were illustrated in **Supplementary Table 4**
Genes (17): LONRF3, HMMR, RNF125, TRIB2, MEIS2, TIMM13, CD40, SAT1, SP100, INHBA, TLR10, HCK, MS4A8, GZMH, TIMD4, IRF1, CD3D

Column: aging-13-203671-s004.xlsx-Supplementary_Table_7-Unnamed_21
Caption: ICI treatments. The detailed clinical characteristics of the two ICI cohorts were illustrated in **Supplementary Table 4**
Genes (17): DCSTAMP, SPN, TIMM8B, MS4A2, HAPLN3, SIGLEC10, LGMN, IARS1, LTK, HK3, TXK, CD3E, STAP1, SDCBP, ITGA4, TLR2, TREM1

Column: aging-13-203671-s004.xlsx-Supplementary_Table_7-Unnamed_22
Caption: ICI treatments. The detailed clinical characteristics of the two ICI cohorts were illustrated in **Supplementary Table 4**
Genes (15): ITGAM, TK1, LIPA, CD3G, NGFR, SKAP1, TLR7, TAGAP, KIF11, CD44, SRGN, TREML1, MOCOS, HLA-DMB, MS4A3

Column: aging-13-203671-s004.xlsx-Supplementary_Table_7-Unnamed_23
Caption: ICI treatments. The detailed clinical characteristics of the two ICI cohorts were illustrated in **Supplementary Table 4**
Genes (13): HLA-DPA1, CD69, TXNIP, TEK, MARCO, ITGAX, KIF18A, PDGFRL, TUBB, SMAD2, NLRP3, SH2D6, TLR8

Column: aging-13-203671-s004.xlsx-Supplementary_Table_7-Unnamed_24
Caption: ICI treatments. The detailed clinical characteristics of the two ICI cohorts were illustrated in **Supplementary Table 4**
Genes (14): MMP12, ITGB2, PDPN, MT-CO2, KIF20A, HLA-DPB1, ZCCHC2, TRAF1, TMBIM6, TNIP2, CD8A, TMPRSS3, TXNDC17, NTRK1

Column: aging-13-203671-s004.xlsx-Supplementary_Table_7-Unnamed_25
Caption: ICI treatments. The detailed clinical characteristics of the two ICI cohorts were illustrated in **Supplementary Table 4**
Genes (12): CXCR1, TRAF3IP2, PRKAR2B, CR2, ITGB4, UBASH3A, WIPF1, MNDA, IFI16, UBE2D3, KNTC1, PLAT

Column: aging-13-203671-s004.xlsx-Supplementary_Table_7-Unnamed_26
Caption: ICI treatments. The detailed clinical characteristics of the two ICI cohorts were illustrated in **Supplementary Table 4**
Genes (10): CTR9, MAD2L1, CXCR4, TGFB1, IKZF2, MRC1, PTGS1, ITGB7, YBX2, SIGLEC1

Column: aging-13-203671-s004.xlsx-Supplementary_Table_7-Unnamed_27
Caption: ICI treatments. The detailed clinical characteristics of the two ICI cohorts were illustrated in **Supplementary Table 4**
Genes (8): EBP, LTA, PTGS2, MS4A6A, SIGLEC5, CXCR5, IL15, MASTL

Column: aging-13-203671-s004.xlsx-Supplementary_Table_7-Unnamed_28
Caption: ICI treatments. The detailed clinical characteristics of the two ICI cohorts were illustrated in **Supplementary Table 4**
Genes (8): LTB, SUPT20H, CXCR6, IL2RB, NPL, SLAMF9, MTHFD2, RGS16

Column: aging-13-203671-s004.xlsx-Supplementary_Table_7-Unnamed_29
Caption: ICI treatments. The detailed clinical characteristics of the two ICI cohorts were illustrated in **Supplementary Table 4**
Genes (8): SCG2, STAB1, JAKMIP1, FGFBP2, TMEM255B, PLA2G7, NCAPG2, METRNL

Column: aging-13-203671-s004.xlsx-Supplementary_Table_7-Unnamed_30
Caption: ICI treatments. The detailed clinical characteristics of the two ICI cohorts were illustrated in **Supplementary Table 4**
Genes (8): PLEK, FLT3, NCAPH, CAVIN2, THBD, KLRD1, P2RX5, FCER2

Column: aging-13-203671-s004.xlsx-Supplementary_Table_7-Unnamed_31
Caption: ICI treatments. The detailed clinical characteristics of the two ICI cohorts were illustrated in **Supplementary Table 4**
Genes (8): LY96, SERPINB2, NEIL3, RAB23, PTPRC, FCGRT, FOSL1, TNFAIP2

Column: aging-13-203671-s004.xlsx-Supplementary_Table_7-Unnamed_32
Caption: ICI treatments. The detailed clinical characteristics of the two ICI cohorts were illustrated in **Supplementary Table 4**
Genes (8): TTYH2, SPN, NUF2, SIGLEC14, GRAP2, RNASE6, NFKBIA, FERMT3

Column: aging-13-203671-s004.xlsx-Supplementary_Table_7-Unnamed_33
Caption: ICI treatments. The detailed clinical characteristics of the two ICI cohorts were illustrated in **Supplementary Table 4**
Genes (8): SDC2, SIGLEC6, FLOT1, PRC1, UBD, TBX21, PLXNC1, HLA-DRA

Column: aging-13-203671-s004.xlsx-Supplementary_Table_7-Unnamed_34
Caption: ICI treatments. The detailed clinical characteristics of the two ICI cohorts were illustrated in **Supplementary Table 4**
Genes (8): VCAM1, FLT1, TLR6, SLAMF8, PSAT1, SLC18A2, HLA-DRB1, PPP4R1

Column: aging-13-203671-s004.xlsx-Supplementary_Table_7-Unnamed_35
Caption: ICI treatments. The detailed clinical characteristics of the two ICI cohorts were illustrated in **Supplementary Table 4**
Genes (7): GIMAP7, PTPN22, SLC24A3, TNFRSF1A, RTKN2, HLA-DRB5, SLC15A3

Column: aging-13-203671-s004.xlsx-Supplementary_Table_7-Unnamed_36
Caption: ICI treatments. The detailed clinical characteristics of the two ICI cohorts were illustrated in **Supplementary Table 4**
Genes (6): SLC38A6, TAL1, RGS18, GLI4, HRH2, TNFRSF9

Column: aging-13-203671-s004.xlsx-Supplementary_Table_7-Unnamed_37
Caption: ICI treatments. The detailed clinical characteristics of the two ICI cohorts were illustrated in **Supplementary Table 4**
Genes (6): GNA15, IFNG, SLC7A7, SETD7, TRAT1, TARP

Column: aging-13-203671-s004.xlsx-Supplementary_Table_7-Unnamed_38
Caption: ICI treatments. The detailed clinical characteristics of the two ICI cohorts were illustrated in **Supplementary Table 4**
Genes (5): IL10, SPP1, SH2D1B, TIE1, GPR34

Column: aging-13-203671-s004.xlsx-Supplementary_Table_7-Unnamed_39
Caption: ICI treatments. The detailed clinical characteristics of the two ICI cohorts were illustrated in **Supplementary Table 4**
Genes (5): TFEC, SLA2, GPSM3, IL12B, TIMP1

Column: aging-13-203671-s004.xlsx-Supplementary_Table_7-Unnamed_41
Caption: ICI treatments. The detailed clinical characteristics of the two ICI cohorts were illustrated in **Supplementary Table 4**
Genes (5): IL12RB2, TSPAN4, TLR5, TNFSF8, IDO1

Column: aging-13-203671-s004.xlsx-Supplementary_Table_7-Unnamed_42
Caption: ICI treatments. The detailed clinical characteristics of the two ICI cohorts were illustrated in **Supplementary Table 4**
Genes (5): VAT1, TREM2, TYROBP, IL18R1, IKZF1
